Paper: PMC13806642
Source: Rummagene, which extracts columns of genes from supplementary tables. Genes are given as human symbols even where the study used another organism, and not in the table's order.

Column: v1.xml-Table_5-Cluster_ID
Genes (14): NUCLEOLIN, POLR3H, C2, C3, TBL1XR1, SUPT20H, BBS9, C4A, C9, C7, C6, C5, PLAC8, C12orf57
